Paper: PMC5722201 (part 14 of 14)
Source: Rummagene, which extracts columns of genes from supplementary tables. Genes are given as human symbols even where the study used another organism, and not in the table's order.

Column: NIHMS74480-supplement-Supplementary_Dataset_1.xlsx-S6_Tumouroid_signature_UP-Unnamed_2
Caption: both technical and biological replicates per patient were almost identical (Supplementary Fig. 4a-b and **Supplementary Dataset 1**)
Genes (171): ACAT1, ADISSP, AHCY, ALDH1B1, ALDH4A1, ALG3, APEX1, ATIC, ATP5MC1, AURKB, BANF1, BCS1L, BIRC5, BOP1, C19orf53, C1QBP, CCDC85B, CCDC86, CCNB1, CCNB2, CCT2, CCT3, CCT4, CCT7, CDC20, CDCA7, CDK1, CDKN3, CENPH, CENPM, CENPV, CHLSN, CKS2, CLEC2D, CYC1, DDX39A, DGCR6L, DNAJC9, DNPH1, DPH2, DPM2, DTYMK, ECHS1, EEF1B2, EEF1D, EXOSC4, FBL, FBXO10, FGFR4, FTL, GCAT, GGCT, GGH, GLYCTK, H2AC20, H2AX, HMBS, HMGN2, HNRNPA1, HNRNPA1L2, HSPD1, HSPE1, KHK, KPNA2, LSM2, LYSET, MCM3, MCM4, MCM7, MCRIP2, MDH2, MRPL11, MRPL12, MRPL16, MRPL24, MRPL4, MRPL45, MRPS12, MRPS2, MRPS21, MRPS24, MRPS26, MYC, NHP2, NIFK, NIPSNAP1, NME1, NME1-NME2, NME2, NOP56, NOP58, NPIPA3, NPM1, NUCLEOLIN, ODC1, PA2G4, PAICS, PCBD1, PCCB, PCLAF, PCNA, PDCD5, PEBP1, POLD2, POLR2H, PPIF, PRAF2, PRDX3, PRKCSH, PRMT1, PSAT1, PTTG1, RACK1, RAN, RANBP1, REXO2, RMND5B, RNASEH2A, RPL10A, RPL23, RPL23A, RPL27, RPL32, RPL4, RPL6, RPLP0, RPLP1, RPS12, RPS17, RPS18, RPS20, RPS21, RPS28, RPS5, RPS7, RPSA, RRM2, RUVBL2, SAC3D1, SCO2, SFXN4, SHMT2, SIGMAR1, SLC25A39, SLIRP, SNAPIN, SNRNP25, SNRPD2, SNRPE, SNRPF, SRSF6, SSBP1, STMN1, STOML2, TIMM10, TIMM13, TIMM8B, TMEM177, TOMM22, TOMM40, TOMM5, TRIAP1, TRMT112, TRMT5, TYMS, UBE2C, UBE2S, UBE2T, URGCP-MRPS24, YIF1B, ZWINT

Column: NIHMS74480-supplement-Supplementary_Dataset_1.xlsx-S6_Tumouroid_signature_UP-Unnamed_17; NIHMS74480-supplement-Supplementary_Dataset_1.xlsx-S7_Survival_analyses_TCGA-Unnamed_1
Caption: both technical and biological replicates per patient were almost identical (Supplementary Fig. 4a-b and **Supplementary Dataset 1**)
Genes (28): AHCY, C1QBP, CCDC85B, CCNB1, CDC20, CKS2, DTYMK, FGFR4, HSPD1, KPNA2, MCM7, MRPL12, MRPL24, MRPS2, NHP2, NIPSNAP1, NME1, NME1-NME2, NPM1, PCNA, PTTG1, RPS5, SHMT2, SIGMAR1, STMN1, TYMS, UBE2C, UBE2S
